Gene lists read by software from the paper's tables and supplementary files (Rummagene). Names were converted to human gene symbols, whatever the organism studied; row order is not kept.

Genes (10): F12 F11 F7 ATP5PF F8 F2 F9 F5 F3 F10
Column: fpsyg-13-951668.nxml--Representation
Caption: into 4 categories, and each category contains three factors. As shown in Tables 2, **3**  Factor set representationF1F2F3F4F5F6F7F8F9F10F11F12

Paper: PMC9376323
